Paper: PMC7010578
Gene lists read by software from the paper's tables and supplementary files (Rummagene). Names were converted to human gene symbols, whatever the organism studied; row order is not kept.

Column: BRB3-10-e01502-s001.doc-0-Gene_symbol
Caption: compiled a list of 255 candidate genes reported to be associated with MDD (Table **S1**)  Click here for additional data file
Genes (251): GABRG2, FKBP4, MTHFR, SIRT1, UGT2A2, FREM3, EHD3, ANKZF1, CRHR1, NEK4, GRM7, PRKAG2, GRIA2, GRIN2A, NT5C2, CACNA2D2, SLC36A1, MCTP2, TSNAX, GYPE, UQCC5, MAP3K13, RGMA, SPI1, DISC1, HTR2C, SLCO3A1, VCAN, GLT8D1, CREB1, TRIM26, IL10, GRIK4, BDNF, GAL, PDE11A, GABRD, CRY1, FIGN, STAT1, ITIH4, PDE5A, GRM8, CHST11, NPAS2, RHCG, DIO1, VGLL2, DRD4, PTPRR, ITIH3, TP53, MYBPC3, LSAMP, GSK3B, SP4, NMNAT2, RNF123, XDH, NDUFV2, DOCK6, MYT1L, DAOA, CPXM2, ATP6V1B2, CMYA5, GRIA4, TRIM39, IGFBP3, PSMB4, SIGMAR1, UNC13A, CRHR2, PHACTR3, CYP2C19, RPP21, TAL1, LHFPL2, BMAL2, GPX5, ADCY6, ATF3, PTPRN, TPH2, MYO3A, CRP, ADCY9, NPR3, SLC6A15, LAMC2, NPY, EHHADH, GNL3, DNAJB2, HOMER1, GABRB3, ACE, ADK, OPRM1, PON1, SMG7, KCNK2, SLC29A3, DNPEP, CAV2, TGFB1, NR3C2, SLC1A2, TNF, C3orf70, CNR1, ABCB6, MX1, ADCY3, HTR6, HTR2A, ACSM1, GHRHR, DRD1, FANCI, LHPP, IL1B, SNAP25, CYP2D6, UGT2A1, ADAM19, SLC25A21, HTR4, WDR26, NBEAL2, PAWR, EGF, CNIH4, VIPR2, ZSCAN12, ABCB1, GRIA1, TBC1D21, NTRK2, PLD1, AKT1, PBRM1, ITIH1, FHOD1, GABRA4, GLB1L, ZNF804A, VGLL4, POMC, NRGN, LRP5, PGBD1, P2RX7, PRKCG, BBOX1, IL6, TPH1, ARRB1, GRIN2B, CACNA1C, COMT, CYP2B6, GRIK1, KLHL29, IDO1, SLC1A4, HTR1A, NAMPT, PRKN, MKLN1, SV2B, CDC42SE2, SEMA5A, RAPSN, CADPS, CCDC68, SLC6A2, CTLA4, CRTC1, NCAN, ACYP2, NR3C1, SLC6A1, BMAL1, PSMC1, PDE2A, GABBR2, HCRTR1, AVPR1B, BCR, NFKB1, PSMC3, CACNA1S, APAF1, UGT2B4, YY1, NTRK3, TEF, PARP14, GNB1, PDE1C, CNNM2, OR4B1, IL33, MORC1, AS3MT, TRIM10, MAOA, MAGI1, SLC39A13, FTO, CACNA1E, HSD3B1, PDE6C, WDR82, EIF2AK2, NFE2L3, IDO2, NRG1, HTR1B, RPS6KB1, ATG9A, FKBP5, PSMD9, PROKR2, NR1D1, ATG7, VPS8, STK16, PDLIM5, PCLO, SYPL1, NLGN1, TBX21, CACNB2, CACNA1A, ITPR1, PDE4B, APOE, SHC3, CHRFAM7A, CACNA2D4, ZNF34, ESR1, SLC6A3, CACNA1D, NVL, IKBKE, NGF, GNB3, VPS33B

Column: BRB3-10-e01502.nxml--Gene_symbol
Caption: time, 35 genes outside of MDDgene were introduced into the MDD‐specific molecular network (Table **2**)  Genes included in MDD subnetwork but not in MDD gene setaGALR2SPINT2CNIH4HIST1H2ALHLFGRIK2CHPFGHRLSYT1GNAQSTX1APPP1R16ATCL1APDZD3SHTN1DLG4PPP2R2AMEF2CPRKCATNFRSF14GPRASP1PTPN11PRKACAPRNPALBSP1PPP1CASMAD9HSP90AB1TCF4MAXTGFBR1GRB2SPP1APP
Genes (35): ALB, NHERF4, GPRASP1, GHRL, STX1A, SYT1, GALR2, GRIK2, SMAD9, HSP90AB1, PTPN11, HLF, TCF4, CNIH4, TCL1A, GRB2, SPP1, SP1, TGFBR1, PRKCA, GNAQ, PPP2R2A, PRNP, MAX, PPP1R16A, CHPF, PPP1CA, MEF2C, APP, TNFRSF14, H2AC16, DLG4, SHTN1, SPINT2, PRKACA
